Paper: PMC2850555
Source: Rummagene, which extracts columns of genes from supplementary tables. Genes are given as human symbols even where the study used another organism, and not in the table's order.

Column: v1.xml-Table_2-MMP
Genes (10): MMP12, MMP13, MMP14, MMP16, MMP2, MMP3, MMP8, MMP9, TIMP1, TIMP3
